Paper: PMC1852407
Source: Rummagene, which extracts columns of genes from supplementary tables. Genes are given as human symbols even where the study used another organism, and not in the table's order.

Column: gb-2007-8-2-r23-S1.xls-human_CDK_targets-Ensembl_Gene_ID
Caption: additional data are available with the online version of this paper. Additional data file **1**  Additional data file 1This document contains the Saccharomyces cerevisiae proteins with SLR greater than 3.5, and the human CDK targets and cell cycle proteins with associated SLR scores  Click here for file
Genes (71): AMPH ANAPC1 ANAPC4 APLP2 BIRC5 BRCA1 CALD1 CDC16 CDC23 CDC25A CDC25B CDC27 CDC6 CDK16 COIL CSNK2A1 DAB1 DNM1 E2F1 EPN1 ESR1 FEN1 FZR1 GFAP GOLGA2 GRIN2A H1-1 HMGA1 ID2 ID3 JUN KAT5 KHDRBS1 KIF11 KIF22 KRT18 LMNA LMNB1 MAP2K1 MAPT MYBL2 MYOD1 NES NPM1 ORC1 PAK1 PLEC PPP1CA PPP1R1B PSEN1 PTHLH PTPN1 PTTG1 RAB4A RAB5B RAP1GAP RB1 RBL2 RPA2 RPS6KB1 RRM2 SRC STMN1 SYN1 TP53 TSC1 UBA1 UBE2A UBTF VIM WEE1

Column: gb-2007-8-2-r23-S1.xls-human_CDK_targets-External_Gene_ID
Genes (69): AMPH ANAPC1 ANAPC4 APLP2 BIRC5 BRCA1 CALD1 CDC23 CDC25A CDC25B CDC27 CDC6 CDK16 COIL CSNK2A1 CSNK2B CUX1 DAB1 DNM1 E2F1 ESR1 FEN1 GFAP GOLGA2 GRIN2A H1-1 HMGA1 ID2 ID3 JUN KAT5 KHDRBS1 KIF11 KIF22 KRT18 LMNA LMNB1 MAP2K1 MAPT MYBL2 MYOD1 NES NPM1 ORC1 PAK1 PLEC PPP1CA PPP1R1B PSEN1 PTHLH PTPN1 PTTG1 RAB4A RAB5B RB1 RBL2 RPA2 RPS6KB1 RRM2 SRC STMN1 SYN1 TP53 TSC1 UBA1 UBE2A UBTF VIM WEE1

Column: gb-2007-8-2-r23-S1.xls-human_cell-cycle_genes-EnsemblID
Genes (111): AJUBA ANXA11 AP1S1 ARHGAP31 ARL8B ATP6V1D AURKA AURKB BIRC5 BRCA1 BRCA2 BTRC BUB1 BUB1B CASP8AP2 CCNA2 CCNB1 CDC14A CDC16 CDC20 CDC25A CDC25B CDC25C CDC27 CDC5L CDCA5 CDCA8 CDK1 CDK2 CDK20 CDT1 CENPA CENPE CENPI CETN2 CHEK1 CKAP5 CLDN16 CMTM4 CNTRL CYTH3 DCTN5 DDX5 DHX8 DIAPH3 DYNC1H1 E2F3 ECT2 EIF2AK1 EIF3A EIF3H EIF4A3 FAM228A FBXO5 GALNT5 HCFC1 HMMR ITPR1 KIF11 KIF20A KIF22 KIF2C KIF4A KPNB1 LATS1 LSM6 MAD1L1 MAD2L1 MFAP1 MIS12 MNAT1 MTRFR NCAPD3 NCAPG NCAPG2 NDC80 NEK2 NEK6 NEK9 NUF2 NUMA1 NUP133 ORC6 PAFAH1B1 PKMYT1 PLK1 PLK2 PPP1CC RACGAP1 RANBP2 RASSF1 RBM22 RCC2 RRM2 SART1 SEH1L SGO1 SMC2 SMC4 SNW1 SPC24 SPC25 SUGT1 TACC3 TPX2 TTK UBE2C VCP WEE1 ZDHHC5 ZW10

Column: gb-2007-8-2-r23-S1.xls-human_cell-cycle_genes-NAME
Genes (84): AJUBA ARL8B ATP6V1D AURKA AURKB BRCA2 BTRC BUB1 BUB1B CASP8AP2 CCNA2 CCNB1 CDC16 CDC20 CDC25A CDC25C CDC27 CDC5L CDCA5 CDCA8 CDK2 CENPE CENPI CETN2 CHEK1 CLDN16 CMTM4 CYTH3 DDX5 DHX8 DIAPH3 DYNC1H1 E2F3 ECT2 EIF3A EIF3H EIF4A3 FBXO5 GALNT5 HCFC1 HMMR KIF11 KIF20A KIF22 KIF2C KIF4A KIFC1 KPNB1 LATS1 LSM6 MAD1L1 MAD2L1 MFAP1 MNAT1 NDC80 NEK2 NEK6 NEK9 NUF2 NUMA1 NUP133 ORC6 PAFAH1B1 PLK1 PLK2 PPP1CC RACGAP1 RANBP2 RBM22 RRM2 SART1 SEH1L SMC2 SMC4 SNW1 SUGT1 TACC3 TPX2 TTK UBE2C VCP WEE1 ZDHHC5 ZW10
